Paper: PMC10165825 (part 2 of 3)
Source: Rummagene, which extracts columns of genes from supplementary tables. Genes are given as human symbols even where the study used another organism, and not in the table's order.

Column: 13046_2023_2674_MOESM1_ESM.xlsx-Supplementary_Table_S5-Supplementary_Table_S5_TF_overexpression_in_TCGA_LUSC_compared_to_normal_samples
Genes (2493): ASF1B, SSX3, S100A9, BHLHE41, SMARCAD1, SLC19A1, DLX2, ZNF800, DMRTB1, SP110, ILF2, MYB, ELL2, PADI4, SLC2A4RG, PHF19, ZNF135, HCFC2, SKI, FOXD3, TAF1C, TCP10L, ZCCHC12, ZNF473, OVOL2, SSX4, POU2F3, TSC22D4, CDC73, ZFY, TCF21, RAI1, TAF1, ZNF433, ZNF45, ATAD2, ACTL6B, LYL1, ZNF277, BCL6B, NEUROD6, SQSTM1, LOXL3, UTF1, PITX1, ZNF331, CHAF1B, ATF3, ZNF562, SUV39H1, FOXS1, RB1, FGF2, HSPA1B, CHD6, SPIB, NPAT, JAK2, TBX1, HOXA7, TOX2, ZMYM2, HMGB3, TFCP2, SIX5, TAF2, CSRNP1, DDX5, TOP1MT, BRWD1, SP9, MED11, ZKSCAN4, SLC30A9, ZNF550, FBP1, KLF16, ZFP36L2, ZNF773, DACH2, FOXP2, ID2, AFF1, TLE4, SIX2, PAX9, ZNF44, SHOX, ZBTB2, XIAP, ZNF821, NR2F6, BANP, ZBED4, PBX4, THRA, HMG20B, AFF3, BRCA2, MYSM1, CAMK2A, SOHLH2, ZFX, NOD2, SAP130, CIC, HMGXB3, MITF, CREB1, ZNF280C, NR2E1, GATAD2A, ZMYM5, KLF13, DDX1, ZNF189, RBPJL, CDX4, NKX2-2, ZNF233, IRF8, ATF4, ELF2, LGALS9, JMJD6, ZNF430, CDK5RAP3, ZNF677, NCOA3, PHF10, GZF1, OTX1, CITED2, HOXB5, ZNF440, ZNF502, PRDM11, TBPL1, CDY1, EP400, MUC1, ZNF133, PLK1, JUNB, HOXA11, RFX4, ELP2, BMAL1, ARRB2, ITGB3BP, HLX, CDK12, TGIF2LY, ZNF197, ZNF19, MIER1, E4F1, NFKBIB, ZNF571, ZNF490, RBBP4, LMCD1, SCRT2, SRCAP, SETD1B, CBX5, SIRT5, RFXANK, ZNF282, SUDS3, ZNF311, SSX7, IRX2, ARID5A, TAF6L, GATA6, EGLN2, EBF2, INO80, ZNF782, GTF2I, AXIN1, CRY1, HIPK2, NR5A1, ZNF699, CARHSP1, SMARCD2, SP5, MEIS3, TGIF1, NFX1, GATA4, SERTAD2, SP4, ZBTB7C, PLK3, PIAS3, ZNF37A, ZNF740, FOXI1, PNRC1, HOXB9, AFF2, MEF2D, HOXC9, KDM4D, ZNF184, EAF2, SLC25A2, ZNF706, MKX, TULP1, ZNF568, BBX, CBFA2T3, BACH2, MBD3, POU3F3, SENP1, PPARD, MIER2, ZNF629, ZBTB5, SERTAD3, ZNF35, KDM6A, ACTB, TPRX1, ZNF697, PHF20, EPAS1, HOXA5, BIRC2, EGR3, MED8, TULP2, BTG1, ZNF716, FOXN1, SUPT6H, ZNF436, EPC2, HOXA10, SALL1, ZNF169, ZNF407, RYBP, MSX2, PAX3, IRF2, BARX1, NFATC4, DMRTC2, ZNF354C, RORA, DBX1, HES6, ZBTB33, MPHOSPH8, ADNP, ZBTB40, ZNF215, CHD4, CTH, YWHAB, ZNF268, ZNF230, SIX6, GLI1, XBP1, ZNF384, PYGO2, NAB2, ZNF594, ZNF416, ZBTB46, GRIP1, MYNN, ASF1A, FIGLA, SCAND1, FOXC2, MAZ, ZNF606, RORC, PRMT5, FERD3L, MED23, TFAP2A, ZNF597, MNX1, H2AZ1, SALL4, GBX2, IRX1, NPM2, CDX2, BAZ1A, FIZ1, IRX3, ZNF593, ABT1, ZFP91, ZNF610, ANP32A, ZNF528, ZNF581, ZNF780B, NKX2-8, MAD2L2, GATA3, MLLT6, ZNF555, ARID3B, HOXD3, DEAF1, BRD1, SMAD6, ZSCAN23, ZNF616, NCOR1, LHX6, TWIST2, ZNF432, WNT4, ZNF468, CDC5L, ZBTB10, ARGFX, ATF6B, PABPC1L, ZFP62, INSR, ZNF764, GTF2A1, CHRAC1, KAT2A, EAF1, TOB1, TADA3, CRTC2, ZBTB35, RBM15B, TCEAL4, GTF2H2C, PARP10, FOXN2, ZFP64, EZH1, POU5F1, NFE2L2, SMARCC1, LIN54, ZNF98, ZNF518B, SMAD2, PRDM7, ID4, SETD1A, CTR9, ATOH1, SATB2, JAZF1, ZNF10, HSF4, SNIP1, TRIB3, ZNF547, ZMYND8, CHD8, SETD2, AIM2, SRY, H1-4, ZBED3, CCNA1, ZNF354B, POU2F2, ZNF341, ZNF101, ZNF671, AHRR, ZNF48, GTF2IRD2B, CITED1, SNAPC4, PDCD4, MED1, FOXR1, ELL3, LRPPRC, ZNF485, ZNF552, ASXL1, AR, EVX1, ZNF567, TRIM5, CEBPB, ZNF254, ETV1, PHIP, RBPMS, MIXL1, FOXA3, DOT1L, TSC22D3, TLX1, APBB1, ZNF274, HOXA3, MMS19, BCL10, CREB3, MTDH, RFX8, MAFA, ACTR8, SMARCA4, OLIG2, TLX3, GTF2F1, ZNF138, ZNF141, ZBTB32, ZNF442, NKX1-2, TCF19, GRHPR, HOXB4, ZNF618, EWSR1, SIX3, SMYD3, DPY30, RBBP7, ZNF670, SALL3, CTNNB1, ZFPM1, HSF1, CENPF, CDY1B, KDM3B, HOXB1, ZNF267, YY1AP1, TRIM16, TSHZ1, ZNF672, HAND1, RELA, ZNF396, NSD1, SLTM, BMI1, CHCHD3, SPEN, UBP1, ZNF449, MED25, CAMK4, NKX2-4, SATB1, IRF1, ZNF727, YEATS2, WWP2, ZNF737, ZNF529, TDG, SAFB, KLF10, ZFP30, HOXA4, CEBPE, ARX, ZNF563, POU5F1B, CTNND1, HOXA6, RTF1, SCRT1, RFX2, MEOX2, CDK2, SNX6, TXLNG, FOXA2, CSRNP2, POU1F1, TEAD3, PTF1A, TBX6, ZNF71, SIX1, SUPT7L, HEXIM2, ZNF625, HESX1, DPPA4, ATN1, THYN1, HMGXB4, TFAP2B, WWOX, STRN3, LIN28B, FOXD2, BAZ1B, ESRRB, ZKSCAN5, SOX17, MYO6, DDX17, PADI2, TERF2IP, MECOM, GTF3A, TCEA1, CBX3, ASH1L, TFAP2E, TOPORS, MED12L, HOXB8, TSPYL2, TAF6, MEOX1, ETS1, MLXIPL, HES4, ZNF608, ZNF143, ZNF79, CCDC88A, FOXP4, ZNF772, PTEN, ZNF415, ZNF605, ZNF746, CDK1, NFKBID, ZNF75D, ZEB2, ZNF735, SPAG8, ZNF600, SEBOX, SMAD9, NHLH1, ZBTB44, TAF7, HMX1, POU3F1, ZNF257, NFE2L1, EGLN1, ING3, BEND3, ZNF43, ZNF317, MED12, HNF1B, CTCF, PEX14, PRNP, FOXK2, TOP1, PKNOX1, STAT6, SS18L2, HNF1A, CTDP1, EID2, TBL1XR1, ABL1, ZBTB7A, LBH, RNF6, ZNF576, FOXP1, PLAGL1, ZNF585A, SCMH1, MAGEA2, ERN1, MAEL, GSC2, CLU, CCNC, BCLAF1, ZNF766, MXD4, ZNF669, LHX1, HDAC3, ATF7, CSNK2A2, ZMIZ1, NRIP1, TAF9, ZNF532, CENPB, BARX2, HAND2, ZNF23, NKRF, PRDM15, RBMX, ZNF536, RAG1, ZNF275, ZNF513, BRD7, ZNF292, ABRA, NPM1, ARNT, ZFP82, RPAP2, SOX21, SSBP2, BAZ2A, BARHL1, PCGF5, RALY, NEUROD2, RUNX3, ZNF34, ZNF775, DRGX, SUV39H2, IKBKB, JDP2, PAX6, KDM2B, ZNF614, SFPQ, NUP98, ZNF530, EGR1, ZIM3, ELL, ZNF285, CAMTA2, ACTN4, NACA2, NIPBL, NMI, E2F1, ZBTB37, ETV6, HDAC11, TRIM22, RNF10, SRC, HIRA, PLRG1, ZNF639, EBF1, ATF7IP2, CNOT8, TCEAL3, HDAC4, GTF2H1, TCEAL1, ZNF586, SIRT7, EBF4, HR, INO80C, MRTFB, ETV3, ZNF253, KDM3A, MBD3L2, ZNF622, ZNF791, TEAD2, BLM, SETD3, ZNF302, PIR, ONECUT3, VDR, AUTS2, BRMS1L, ZHX1, UNCX, NR5A2, ZNF2, MED24, IRF7, ESRRG, EHMT1, ZNF354A, STAT1, PRDM4, CREB3L4, INO80E, ZNF624, THAP6, ALX3, ZNF687, TFAP2D, DHX9, ZNF774, C1D, PRMT6, ID3, ZNF467, PAXIP1, ZNF613, SOX13, DEPDC1, TPR, ZNF575, HCK, NR1H3, CEBPG, ZNF480, RHOXF2B, RBM14, RALGAPA1, ZNF165, CREG1, ZNF76, LCORL, ATOH8, ESRRA, TRAK1, ZNF404, SMAD4, ZNF429, SAP18, JMJD1C, POLR2A, ELF5, ZNF641, FOXF1, SAP30, HDGF, PPHLN1, ZGLP1, ZNF7, ZNF154, SMAD1, SMARCA1, ASCL2, DMRT3, DLX1, HOXC8, HOXD10, LIN9, PRMT8, CRK, ARID4A, LIMD1, PIM1, GLI2, DDX20, ZFP2, PML, DTX1, ZNF251, ESR1, HEY1, DYRK1B, TCEAL5, ZIC5, DSCAM, ZNF572, ZNF124, HLF, ZNF521, ZNF227, PID1, ZNF540, MED20, SFMBT2, PYCARD, FHL5, E2F2, BPTF, MEF2C, AEBP1, ZNF763, CREBZF, LITAF, MRTFA, RNF168, MCRS1, NOTCH3, ZNF3, ZNF90, ZNF554, CBX4, FOXD1, CXXC1, CDK5, TP73, CHD1, CTBP2, DUX4, CENPA, FOXC1, GPS2, ALX1, ZNF621, ZSCAN22, ZNF503, HIF1AN, SKAP1, NEUROG2, MACROH2A2, NEUROG3, RARB, SP140L, THOC5, ZNF667, OVOL1, SUPT16H, DBX2, IRX6, PAX5, GABPB2, SUZ12, BDP1, CEBPZ, IRF5, ETV7, TP53, TDP2, TAF12, HOXB3, RREB1, TMF1, IRF9, THAP11, TBX5, PARK7, HIF1A, CALR, APEX1, FOXB1, CNOT7, ZNF582, ZNF491, RPTOR, RNF14, ZNF679, ZNF721, INO80B, TFEC, ZNF548, VSX1, SALL2, KLF17, ZBTB43, FOXP3, CREBL2, TFAP4, ZNF75A, GTF2E1, ZNF32, LTF, ZNF644, MAFB, ZNF33B, HIC2, NFKBIZ, THRB, MYBL1, ATRX, TRADD, TRIM32, CBX2, CDX1, ANKRD2, ZNF684, ZKSCAN3, CHEK1, TCF7, POU4F2, SOX4, CHUK, SOX2, PA2G4, RUNX2, CNOT6L, BRD8, ZFP57, PHF1, BATF2, MEIS2, BRD2, MLXIP, ZNF461, IKZF3, ZNF696, ZNF418, E2F6, FOXK1, ZBED2, PSPC1, MBD3L1, ZNF224, SPDEF, ZNF382, STAT2, TAF1B, ZNF225, FGFR1, ZNF511, CALCOCO1, TAB1, ZXDB, TCF4, PRDM8, KLF6, ZIM2, GTF2IRD1, CEBPD, HABP4, ZNF174, ZNF578, ZNF324, PRDM1, HSBP1L1, ZNF837, SAFB2, SMAD7, ZNF646, PPARGC1A, ZNF280A, GTF2A1L, ZBTB22, ISX, KLF2, HELLS, ZNF486, MED31, TFDP2, POU2F1, DNAJC1, PARP12, NIF3L1, RIPPLY1, ANXA4, ZIC1, MBD4, ZNF514, PAK6, RBL1, NEUROD4, ZNF607, ZNF549, ZNF14, ZFAT, FOXM1, ARID1A, BRD4, ZSCAN20, RAF1, PAX2, ZNF524, RFX5, BRD3, DLX3, REPIN1, ZNF789, CBX7, ZNF235, ZNF689, TAF5, DNMT1, MEIS1, WWP1, ZNF219, MNT, UXT, TAF1A, KLF4, PURG, NFIL3, TNNI2, ZNF426, HDAC2, ZNF17, RIPK3, NR6A1, CDK9, PRRX2, FOS, PAX7, ZGPAT, KDM5B, ZNF132, KDM5D, YAP1, MTF2, ZNF283, FEV, PCBD1, HOXD8, MED13, CASZ1, ZNF136, SS18L1, THAP5, ZNF507, ENO1, CNOT10, SETBP1, TRAF6, PRDM13, ZNF160, FOXQ1, TWIST1, XRN2, ZNF519, SRA1, MYF6, ZIC4, PSIP1, BCAS3, KLF5, NFIC, AURKB, NKX2-5, ZNF836, ZNF749, TLE2, ACTN2, NR1D2, HSPA1A, ZNF580, NKX6-2, SMAD3, MORF4L1, ZSCAN4, CCNH, COPS5, KDM4A, RBCK1, CUX1, L3MBTL3, TFAM, PHF21B, ZNF223, SKIL, CBFB, ZNF558, KLF14, ZSCAN10, ZBTB3, EYA2, RHOXF1, BCL11A, PHOX2B, ZNF541, ZNF705A, NFE2, PER2, ZNF26, PIK3R2, SLC26A3, DMRTA2, NKX3-1, SYK, ZNF875, BUD31, GSK3B, GRHL3, TBX4, LHX3, ATF1, NR4A2, GFI1, ZFP3, HNRNPU, CAMK2D, POU4F3, POU5F2, DAXX, DR1, GATA5, KLF11, GTF2H4, RXRA, AKNA, PCGF2, VAX1, FOXE1, PPARG, TCF7L1, CEP290, PGR, YY2, ZNF334, ZNF664, HOXC5, HEY2, BHLHE23, ZNF683, HOXC12, ZFP42, KANK1, BTN3A3, ZNF619, ZNF91, DCAF6, RFX7, C6orf89, WDR5, SOX11, EZH2, PDX1, ANKRD30A, ZNF517, PROX2, RECQL5, CRTC1, ZNF81, ZNF831, ZNF829, SFMBT1, CCNK, LPIN1, STK36, MGA, CD3D, EID3, ZNF589, ASCC1, ZNF70, NPM3, NFKB1, SP1, HDAC5, SRFBP1, ZNF662, ZFP28, ZBTB47, ZNF263, TAF4, LPIN3, TRIM33, ZNF114, CHMP1A, MAFF, POU3F4, CSRNP3, MLLT1, PUF60, GSX2, NR0B1, HEATR1, SNAI1, MXD3, HAT1, UBTF, TGFB1I1, SHOX2, LRRFIP1, FOXJ1, SAP30BP, ZNF853, SNAI3, DMRT2, MTA3, THRSP, RERE, ZNF695, DNAJB1, NCOA7, NPAS3, BATF3, ZNF324B, TFEB, CNOT3, HES7, MORF4L2, ZIK1, NRL, DMBX1, ZNF395, TRIM24, VEZF1, ZNF805, IRF4, ZNF462, ARGLU1, GTF2H5, ARID2, ZBTB45, TTF1, MEF2A, ZBTB39, KDM1B, FOXD4L5, NCK1, DUXA, ZNF217, TAX1BP1, DPPA2, CXXC5, RCOR2, RBBP8, LRRFIP2, HIC1, SIRT6, NR2F1, OLIG3, ZNF777, HTATIP2, ZNF543, NUP62, ZNF414, YEATS4, ANP32E, HOXA9, ZNF691, VGLL3, PQBP1, ERBB2, FLNA, HMBOX1, ERF, MED9, MED17, ZFP36L1, ELOF1, NAB1, NONO, ZNF441, ZNF208, TEAD1, SGK1, HOXC4, YBX2, HSFY2, ZNF446, PCGF1, TXNIP, KLF7, FHL3, BNC1, LMX1A, ZMIZ2, HDAC8, ZNF574, TBR1, RBM39, RELB, ESF1, ZNF790, THAP8, MYBL2, DGKQ, SP6, LEO1, ZNF304, NR4A3, ZNF750, ZNF229, HNRNPK, S100A8, ZNF496, ALX4, MED18, ARRB1, KLF3, GSC, ZNF417, RUVBL2, RHOA, THAP10, ATMIN, IKBKG, FOXO1, GLI4, HOXA13, PRDM14, TAF5L, SETD7, WDHD1, SIN3B, LHX5, PARP15, ZNF488, DHX36, PIAS1, SSU72, SETDB1, ZNF628, OTX2, ZNF398, ZNF579, VSX2, NKX2-6, ZBTB8A, HES2, SIAH2, NR1I3, TAB3, FOXL1, SSBP3, ZNF146, NOTO, ZNF784, DMRT1, HHEX, HSF5, KDM5C, HDX, GMNN, MED10, PRMT1, CCDC85B, ZNF284, SMAD5, ZNF438, XPA, SAV1, THAP3, MDM2, ZNF212, NFYB, ATF6, PITX3, THAP7, TAF1L, CREM, NFIX, GON4L, ZNF676, CREBBP, FOXG1, ZNF366, RAP2C, ZNF470, CHD7, BNC2, LGALS12, HMG20A, ZNF25, TBX2, CREB3L2, TCERG1, HIPK1, HMX2, SMARCE1, ZNF350, ZNF100, KCNIP3, ZNF439, OLIG1, POU4F1, SAMD4B, PHF21A, PEX2, DRAP1, MAML3, ZNF860, LIN28A, DMRTA1, ZNF226, ZNF362, ZNF93, MEN1, SOX5, GCM2, FLII, PPARGC1B, MEF2B, HES1, KAT5, LHX9, CHD1L, HCLS1, ZNF41, DHX33, EP300, BMAL2, ZKSCAN2, WT1, NCOA1, REXO4, RAN, ZNF793, TRIM29, ZNF846, H1-2, TFDP1, ZNF700, BAHCC1, CBL, NKX6-3, HDAC1, TULP3, JMY, RNF111, IRX4, ZFHX3, ILK, HMGA2, ZKSCAN1, ZNF707, KLF15, ZNF780A, CTDSP1, SETDB2, ATXN7L3, LPXN, BHLHA15, ZNF771, ZFHX4, MYC, ZNF329, TFAP2C, ZNF844, ZNF264, HDAC10, BRDT, RXRG, NKX2-1, ZNF609, TGIF2, MED26, SNAPC5, BHLHE22, AFF4, ZNF786, NRG1, PHF12, RUNX1T1, SIX4, HOXC11, ZNF296, ZNF492, PAX8, MED6, BRF1, NCOA6, E2F8, ZNF620, TBX18, HNF4A, GLI3, TCEA2, MLX, ID1, RAX, HOXD12, ZNF714, MAFG, WTIP, CIITA, ZNF557, ZNF280B, ERCC2, LHX2, ZNF787, HDAC7, MYOG, SP100, INO80D, PHOX2A, ZNF658, ZSCAN29, NACA, RPRD1A, MED30, GBX1, FRK, CCAR1, STAT3, MED22, ZNF155, ZSCAN12, TRRAP, ZNF785, MEAF6, FHIT, GTF2H2, HDAC9, ATF5, HOXD4, PREB, PPIE, ZNF383, IKZF5, ZNF454, LDB1, STRAP, ZBTB26, NRIP2, TCF20, SOX15, ZNF500, EGFR, ZNF175, ZBTB24, SND1, TRIP6, NAA15, TCF23, KHSRP, SIN3A, WDR77, ZNF148, RBPJ, LRRK2, ZNF460, NR1D1, ZNF300, ZNF585B, TOX4, CCDC59, ZNF358, DBP, ZNF835, HLTF, ZNF732, PRPF6, NFYA, RFX3, LMO1, ZNF792, PRRX1, MDM4, ZNF83, JARID2, CTNND2, SMARCD1, ZNF99, NUCLEOLIN, RNF25, FOXD4L6, NR2F2, SREBF2, ZNF337, TCF12, PHB1, ZNF681, ZNF419, DPF2, POLR3F, NKX3-2, CHCHD2, WIZ, TTF2, PLEK, PRDM12, POU2AF1, KLF8, HIF3A, AHCTF1, ZBTB34, RCOR1, E2F5, GLIS2, SSX2, ZNF205, RXRB, RUNX1, ING1, CENPT, BAZ2B, ZNF121, EZR, IKZF4, DACT1, ZNF8, TIMELESS, ING4, MED7, ZNF423, LDB2, ZNF320, SOX1, PCGF3, MYT1L, ZNF134, EID1, CCDC62, ZNF814, TBX10, ZNF469, FEZF1, PLAGL2, CBFA2T2, NFAT5, EVX2, ZNF770, ZNF69, BASP1, ZSCAN5B, RARA, ZNF367, PAX4, ERBB4, TRIP4, HCFC1, RASD1, PKNOX2, MED21, ZNF420, EYA4, NFE2L3, ZNF587, ZNF506, TNKS, TNIP1, MED14, GPBP1L1, PRDX5, HMGB4, GMEB2, EHMT2, BACH1, ZNF18, ZBTB7B, GLIS3, FOXE3, ZNF512, SUPT3H, SOX6, ZNF880, HTATSF1, EED, USF1, FGFR2, CTBP1, ARID5B, HOXB6, BCL9L, ZNF599, MLLT3, PRDM16, MXI1, PRDM2, ACTR6, DUSP26, SNAI2, GABPA, SMARCAL1, FOXD4L1, TSG101, DDIT3, EMX2, ZBTB16, ZNF626, PURA, ZNF140, FOXD4, PAWR, DAPK3, TAF8, AHR, ZNF692, JUP, HOPX, NOTCH1, MED28, NHLH2, HMX3, PPID, FOXH1, WAC, EAPP, DNMT3B, ADRB2, KAT2B, ASCC2, FGF1, MAK, PSEN1, ASCL4, ELF1, ZFP41, TAF10, FHOD1, VGLL1, CDYL2, CASK, TBX21, ZNF232, PBX2, RBBP5, NKX6-1, MALT1, EYA3, SMARCC2, PELI1, CDK8, PBX3, TBX20, TAL1, PHF8, LYAR, NCOR2, SDR16C5, ZNF479, CUX2, DNTTIP2, ZNF239, DLX4, NFKBIA, ZNF273, ZFPM2, ZNF80, INSM2, ZIC3, ZNF778, HES3, GATA1, ARL2BP, PEG3, NPAS4, ELANE, HMGB1, ZNF182, SMARCB1, ZSCAN5A, JUN, SIVA1, SSX1, ACTN1, ZNF678, ZNF584, PIN1, ZNF561, ZNF85, TBL1X, PITX2, ERCC3, MAGEA1, AIP, TEAD4, ZNF776, ZNF570, HSBP1, MECP2, NOL11, NOTCH4, OSR1, CIRSR, KCTD1, RPRD1B, MSGN1, HYAL2, NRBF2, ELK4, CDKN1C, TCFL5, ZMYND11, REST, FBXW11, ESX1, TP63, ZNF559, CRYM, RUVBL1, ZNF444, ZNF638, MAML2, ZNF57, SETD6, CREB3L1, HSFX2, HIVEP2, ZNF583, GMEB1, SF1, HIPK3, NR2C1, TRPS1, ZNF878, CAMTA1, CSDE1, TFCP2L1, KRABD5, BCL6, SOX12, LOXL2, ZNF564, ZNF343, TRAPPC2, HDAC6, FOXF2, PNRC2, NFIB, ZNF211, MIER3, FLI1, ZNF717, MXD1, ZNF544, TBX22, TRIM25, STAT5B, TLE3, ANKAR, FOXR2, NFATC2IP, HOXC13, TARBP1, PARP9, ZBTB8B, KDM5A, RBAK, RARG, DMTF1, MYCN, HBP1, TGIF2LX, CBX6, ATOH7, GATA2, ELF4, ZFP92, BEND6, STAT4, ENG, ZNF665, IRF6, HOXD9, CREB5, HOXA1, CREB3L3, HEYL, GTF2H3, LHX8, ZNF711, TADA2A, SCAI, PBRM1, NOTCH2, ZNF675, ST18, ZBTB20, EPC1, TBP, ZBTB4, KLF12, MYOCD, ETV2, SP8, ZNF674, SREBF1, ONECUT2, THRAP3, RAD21, CNOT2, POU6F1, NFRKB, MLLT10, ARID3C, LMO2, HNRNPC, H1-3, DLX6, ZNF335, TGS1, ARID4B, TBPL2, NEUROG1, AIRE, ZBTB49, ZNF142, ZNF394, ZNF577, ZNF556, ARNT2, ARHGAP5, TCF7L2, ZNF443, ZNF501, RCOR3, ZBTB48, EN1, SFRP4, SMARCA5, CDY2B, MED29, FUS, H1-5, LBX2, ZNF280D, TAF4B, MYF5, WBP2NL, FOXB2, SMURF1, FOSB, RFXAP, ERG, ZNF569, POU3F2, TRAK2, TOX3, ZNF841, ZNF202, TNP1, CSNK2A1, YY1, ZCCHC18, PPRC1, TFDP3, SOX3, BTF3, OTP, TLX2, ZNF445, TCF15, CRX, ZNF649, TULP4, WNT3A, RNF8, NIBAN2, HOXB13, ZNF180, ZHX2, CTNNBIP1, ZNF713, ZNF181, RORB, TFE3, BTK, MYT1, SSRP1, MAFK, HSPA8, MSL3, ZNF565, ARID3A, GPBP1, FAM170A, ELK1, DPF3, RNF20, CITED4, ZNF260, KLF1, RWDD3, MSC, NR1I2, PIAS4, ZBED1, BCL3, ZNF709, PHTF1, ZFP37, ZNF682, TRIM6, EHF, TLE5, ZSCAN16, ZNF12, PROX1, SMURF2, TAF3, DPRX, ZNF703, TCERG1L, E2F4, ZEB1, ZSCAN1, ZNF287, ZNF560, NOBOX, ZNF566, BARHL2, BCL11B, SIRT1, PRDM5, GFI1B, THAP2, FOXN4, CDYL, PPARA, TIRAP, STK3, GNL3, TADA1, CIDEA, ZNF385A, PFDN5, BRCA1, LANCL2, PIH1D1, LPIN2, IKZF2, ETV4, GRHL2, VEGFA, SOX10, SOX8, TRIM8, MED13L, REL, RNF4, SMARCD3, ZBTB12, ZNF512B, ZBTB42, ETS2, NR1H4, PBX1, ZNF410, TAF9B, NCOA4, TGFB1, DVL3, ZSCAN21, SOX14, MYCBP2, ZNF648, PTTG1, ZNFX1, TXN, POU6F2, SPI1, ZNF276, DCC, ZFP1, SOHLH1, PINK1, PRMT2, ECD, ZXDC, EOMES, ASH2L, OSR2, ZNF207, HES5, PLSCR1, ONECUT1, ZBTB17, NFIA, E2F7, ETV5, TRIM27, E2F3, CSRP3, CSDC2, HOXD11, TDRD3, HSF2, INSM1, RFX6, CTCFL, ELP3, LEF1, PBXIP1, NME2, ZNF705D, GLIS1, ZNF708, ZNF347, TCF25, TRIM37, RNF2, CDKN1B, ITCH, TERF2, ELK3, MESP2, ZNF765, PAF1, PHF5A, EMX1, TAF13, ZSCAN2, ZNF668, TCF3, TSHZ3, FOXI2, MYOD1, PRDM6, L3MBTL4, SMYD2, TOB2, LZTS1, ARID1B, OGT, L3MBTL2, ZNF653, SNAPC2, NFXL1, THAP1, VGLL4, MAGED1, ZNF526, PMF1, SOX30, MBTD1, BCL9, VGLL2, TET2, ZNF214, ZNF318, CCNT1, NR3C1, JUND, SAP30L, KDM6B, ZNF77, SP140, SS18, MNDA, ZNF250, SUMO1, SOX9, FOSL2, USF2, ZNF236, ZNF534, COPS2, MED16, YBX1, ACTL6A, ZNF117, ZNF527, SACK1G, AATF, SP7, KDM4B, ZNF823, ZXDA, CNOT1, DNAJC2, HEXIM1, RING1, SON, ZNF345, FOSL1, HOXC10, CNOT6, ZNF611, GSX1, RRN3, SUFU, MYEF2, NFATC2, ANP32D, EYA1, RLIM, PAX1, FBXW7, ZNF222, ARHGEF5, ZNF107, SIM2, PHF2, NLRP3, HINFP, NDUFA13, ZNF391, TERF1, ETV3L, CDK7, SOX7, FOXA1, ZBTB41, ANKRD1, ZNF30, GRHL1, POLR3C, CDK5R1, TSC22D1, MAML1, RSF1, PRMT7, NR0B2, ZFP14, PURB, MTA1, ZSCAN18, TBX15, ISL2, RNF141, PELP1, COMMD1, NEUROD1, ZNF16, ZIC2, ISL1, TBX3, PATZ1, PIK3R1, HOXB7, PARP14, ZNF799, RBL2, ZBTB38, ZNF385B, CCND1, PMS1, SPIC, CECR2, NCOA2, MED19, CCNT2, ZNF510, ZNF710, PCBD2, KDM1A, SRF, TNIP2, GCM1, ZNF84, VENTX, ZNF266, PLAG1, CLOCK, ZNF28, TBX19, ATF2, SAMD11, ZNF256, ZNF546, NFATC1, ZNF281, ZNF573, RBX1, ZNF808, ZNF451, FOXO4, ZNF879, KIAA1549, LCOR, ASCL1, SIRT2, FOXJ3, ZNF704, DPF1, HOXD13, EBF3, NPAS2, CDK13, TADA2B, TRIM28, PROP1, ZNF24, CGGBP1, TRERF1, RAX2, BSX, ZNF516, ZNF248, ZNF157, MBD1, LEUTX, CCNA2, MSX1, ACTR5, ZNF630, NRF1, TSC22D2, TEF, ZBTB6, HMGA1, HOMEZ, ZNF471, DAB2, THAP4, ZNF33A, AURKAIP1, ZNF652, TAF11, PIAS2, ZNF408, ESR2, RBM15, FEZF2, MAF, MTF1, MYCBP, FOXD4L3, ZNF200, HMGB2, ZNF234, TAL2, CEBPA, IRF3, TESC, ZNF813, SNW1, ZHX3, C1QBP, FOXO3, NR4A1, RLF, SP2, ZNF680, DVL2, WWTR1, SIM1, SMARCA2, BTRC, ATF7IP, KDM2A, UTY, MZF1, ZFP90, BLZF1, BCOR, NLRP12, ZNF518A, TRIM11, ELP4, ZNF92, DNAJA3, MBD2, HOXD1, ZNF177, THAP9, SUPT4H1, PRDM9, ZNF22, TSHZ2, CIZ1, BHLHE40, TFB2M, ZBED5, TOX, TFB1M, SSX5, TRIP11, ZNF655, SPZ1, WBP2, HOXB2, HNF4G, NFYC, SOX18, ZNF747, PICALM, NOC2L, ZNF397, GTF2B, NUDT5, ING5, ANKRA2, MDFI, BRIP1, TLE1, ANP32B, ZNF195, KDM4C, MED4, ZNF286A, ALPK3, ZNF768, TRIP13, NFATC3, SIRT3, MNAT1, GATAD1, HIVEP3, SMYD1, HINT1, ZNF431, LBX1, BIRC5, ZNF425, ZNF627, IKZF1, MTA2, ZNF497, ENY2, DLX5, ZNF701, ZBTB11, FOXL2, ZNF551, EGR4, NLK, TCEAL2, TAF7L, MYBBP1A, DMAP1, NR3C2, LHX4, ZNF74, AEBP2, WDTC1, HIVEP1, EFCAB6, IRX5, CCNE1, NKX2-3, DMRTC1, TBL1Y, NKAP, VAX2, GABPB1, ASCC3, HELT, HOXC6, BRMS1, SUB1, NEDD8, EGR2, ZNF483, GATAD2B, NR1H2, WWC1, ZNF592, SUPT5H, KLF9, XRCC6, MAF1, GTF2IRD2, HMOX1, ZNF213, ZNF596, ZNF326, CHD9, TP53BP1, MTOR, FHL2, SKIC8, PDLIM1, ZNF623, MED15, HOXA2, TAF15, BRF2, CC2D1A, TUB, ZNF221, ASCL3, STAT5A, ZBTB25, NR2C2, TRIB1, VHL, CHD3, GTF2A2, TAF1D, MAX, CBX8, NPAS1, ZNF845, BATF, CPEB1, DACH1, ZNF688, ZNF615, MESP1, CHEK2, NFKB2, ZNF493, BTAF1, NANOG, ZNF319, ZNF660, DEK, DMRTC1B, SP3, ZBTB1, YAF2, LMX1B, CARM1, FOXJ2, ADNP2, ZNF827, ZNF484, PRAME, CNBP, ZNF654, EN2, ELF3, FOXN3, HNRNPD, BEX1, PCGF6, MED27, ZNF20, DDX54, EDF1, ZNF333, N4BP2L2, PRDM10, RFX1

Column: 13046_2023_2674_MOESM1_ESM.xlsx-Supplementary_Table_S6-Unnamed_1
Genes (49): KLF4, ZEB1, PRMT1, PAF1, POLR2A, FOSL2, TFDP1, INTS12, PHIP, GRHL1, TP53, NELFE, PHF8, NELFA, E2F1, ELK4, BRCA1, EHF, FOSL1, NRF1, SOX9, JUND, MEN1, SIN3A, MBD3, KDM5B, FOXM1, ARNT2, ZNF143, JUN, DDX21, SAP30, GMEB2, DNMT3A, BANF1, RXRA, BCL3, FOXD2, KLF9, MYC, TP63, RBP2, KLF5, MYCN, KDM5A, HCFC1, SIX5, E2F4, BRPF3

Column: 13046_2023_2674_MOESM1_ESM.xlsx-Supplementary_Table_S6-Unnamed_5
Genes (49): HMGA2, PITX1, ZNF750, TEAD4, ZNF598, CEBPZ, TP63, ZNF93, E2F4, BNC1, EHF, GRHL3, ZNF280C, ZNF878, TCF3, CENPA, ZNF714, E2F8, GRHL2, TFAP2C, GATAD2A, PRMT3, ZNF888, OVOL1, E2F1, TFDP1, HMGA1, TFAP2A, PA2G4, FOXM1, MYBL2, KLF5, ZNF367, FOXN1, ETV4, E2F7, IRF6, MYC, ESRRA, DNMT1, ZNF695, CHAMP1, TP53, REXO4, FOSL1, ZNF92, ZBED4, SOX15, BMAL2

Column: 13046_2023_2674_MOESM1_ESM.xlsx-Supplementary_Table_S7-Supplementary_Table_S7_Differential_expression_results_for_the_TEAD-TP63_directly_regulated_genes
Genes (350): TDRP, ZFYVE9, CRIM1, STK17A, ABHD8, PLA2G10, ERRFI1, GRPEL2, FAM13A, MYO5A, PPP1R15A, SDK2, TGFA, SLC3A2, ECM1, IMPA2, FMNL2, PLSCR3, SERPINA1, AMACR, GSDMB, ISG20, CAV1, TGM1, HLA-DMB, CD38, CDCA5, C1orf74, NMT2, HES2, AK4, SALL2, PIM1, BORCS7, ACOT7, ZNF223, IL1B, LIME1, TCTA, FLT3LG, PBXIP1, SERPINF2, TCEA3, CSRP1, KCTD12, BHLHE40, SPNS2, HBEGF, PPP4R4, KCNMA1, DUSP6, GAS6, ACP7, MAP3K20, PYGB, CD7, PROSER2, SLC25A20, FOXRED2, FAM187A, ZG16B, ADAMTS15, USP31, CAPN8, TUBB4B, ECI2, TTLL11, SERPINB2, SLCO4A1, CDH13, TACC1, MX1, PSKH1, CALCOCO1, ERN1, ERC1, SEC16B, PLAU, SLC20A2, ZBTB44, LTBP2, KLC1, THSD1, TTC7B, TTBK2, VSNL1, LGALS1, RRM2, S100A2, TMEM40, ALOX15B, SLC46A3, FST, KRT78, SOCS3, CRYBG2, TPM1, PDK2, FER, S100A10, GSDMD, ZNF547, KIF13A, LY6E, CIMAP3, ISG15, MTCL1, PLLP, DEGS2, FLYWCH1, DLG1, DSC3, FBXO32, LAMP3, IQGAP3, BCL2, REM2, TUBB, NSD2, ENO3, PHLDB2, PPM1K, IMPDH2, ARID5A, FZD5, EEF1A2, SHANK2, ACP3, PLEKHA4, SNRNP70, SPEG, SLC48A1, TMPRSS11F, EYA1, IL1RN, LDLRAD3, SPRR1B, MMP13, KLK5, ST6GALNAC2, FEZ1, FOSL1, MFSD2A, ACTN1, LGR4, CRCT1, MAPKAPK3, TMCC3, SCIN, MREG, TMT1A, RYR1, TNFSF10, ANXA4, UPP1, AMOTL1, SCD, KRT6A, TEAD4, SH2D4A, LAMA3, NBEAL2, HLA-DRA, ACADS, ZNF704, KIF14, MICALL1, KRT14, MPHOSPH9, ELK3, TREX1, C1RL, ITGB4, TRIM22, BCL6, PYCR2, IER3, RAPGEF3, ITGA3, MAPKBP1, PARP12, AUNIP, CLIC3, BTBD19, ARHGAP40, VSTM2L, PKMYT1, SLC20A1, KIF2C, SAMD9L, CEP55, SLC7A11, LAMC2, HMMR, FUCA1, TOMM34, TRIM47, HRAS, HCAR2, TMEM169, MYO1E, BBC3, TMEM154, IRF5, NT5E, TPX2, KCTD15, TNFRSF6B, CHST11, WDFY2, SPRR2D, IGSF9, CHL1, DUSP1, TUBB6, GADD45A, PPP3CA, MFAP5, PRDM8, LRRC8A, WNT7A, OCEL1, DUSP7, MCFD2, PRSS22, EGFR, RNF223, SMTN, GGT6, IFNLR1, ACAD11, PLXNA2, UNC5B, KLF10, TAP1, MMP15, MYO9A, ELF3, ZNF33B, BMP2K, FGFBP1, CD44, LAD1, TPRG1, NPC1, FRY, LRRC56, TNIP1, POLR1G, TOP2A, CAVIN1, SLAMF9, DOK7, MCCC1, AJUBA, NR4A2, PRMT5, FUT6, EGR1, TUBA4A, ITPRIP, TMC7, NUDT17, PLEC, CXCL2, DNAAF19, KLF6, CIITA, EHBP1, KRT17, ST6GALNAC1, CBR1, REC8, RNASE7, RTKN, FOXJ1, SERPINB5, ROM1, B9D2, JAG1, PARP10, ACSS1, IPCEF1, OSGIN1, FOXM1, KIRREL1, PIWIL2, FCGRT, DSC2, GLB1L3, AHNAK, G0S2, SH2D5, GRHL3, LRRFIP2, DSP, VGLL3, ZNF610, NR1D1, NUP58, SECTM1, ADGRF4, MTHFD1L, PISD, PLK3, IRF6, CADM4, CCND2, CFAP251, NXN, SGSH, PSMB10, TLE2, RPS6KA4, BST2, LYPD6B, ANO1, FJX1, PLEKHG3, FLNB, FLNA, PLEKHB1, UNC13D, IGF2BP2, ARHGAP11A, ASB1, HEXIM2, KRT5, KRT16, BNC1, XAF1, SPRR3, LAMB3, ARSI, AKAP12, THBD, PHGDH, IVL, LGALS3BP, SLC39A14, NEMP1, REEP6, MAP3K9, IL1A, HELZ2, ENTPD3, TINF2, PARP14, TENT5A, CKAP2L
